Paper: PMC12325147
Gene lists read by software from the paper's tables and supplementary files (Rummagene). Names were converted to human gene symbols, whatever the organism studied; row order is not kept.

Column: 12672_2025_3257_MOESM1_ESM.docx-0-Supplementary_Table_2_The_89_PCD-related_genes_selected_by_WGCNA_1
Genes (89): ERP29, VPS4A, STYXL1, STXBP2, CIB1, CDC37, RPS7, AATF, STEAP3, BBC3, GLS2, GLA, AP4M1, PDCD5, MAPK3, GPX4, DDIT3, AP1S1, GSK3A, CDK5, ACSL5, CAPNS1, TEX264, PRODH, KRT8, CLTB, RBCK1, VAMP8, RPL11, HRAS, CD63, IFNAR2, HSPA1A, DAPK3, NAGPA, FHIT, TRADD, CTSD, SUPT5H, BID, RPL8, PRDX2, CHGA, FASTK, FZD9, HEXA, TMEM161A, SST, S100A13, ACAA2, PARK7, HINT1, SFN, GPX1, NUPR1, ZNF205, CLTA, AP1M2, G0S2, CTH, TRIB3, STX4, NLE1, GRINA, HSPA1B, OTUB1, ATP6AP1, HSBP1, CHMP2A, NDUFS3, TNFRSF12A, PHKG2, AVP, BCAP31, ATP6V0E1, RHOT2, TIMM50, BAX, AKR1C3, KRT18, LEPR, TFPT, VPS33B, FDX1, AR, ADRA1A, SHARPIN, ACSL1, ADRB2

Column: 12672_2025_3257_MOESM2_ESM.docx-0-Supplementary_Table_1_The_information_of_1249_genes_related_to_PCD_1
Genes (565): SORT1, JMY, RAF1, DEDD2, BRCA1, UNC5B, CXCL12, PSMD10, TMEM161A, BMPR1B, BNIP3, FNIP2, PPP2R1B, MKNK2, CIDEB, WNT4, FGFR3, BAK1, DAPK1, P4HB, PLSCR3, YBX3, APAF1, YWHAH, PAK2, URI1, STK24, YAP1, NDUFA13, BCL3, MAPK7, BMP4, SHH, DAP, GSK3B, UBB, PDPK1, LRRK2, PIDD1, TMEM117, PPARD, SCG2, AGTR2, SFRP1, NBN, TFDP2, PINK1, CAAP1, HIPK2, APPL1, TGFB1, VNN1, CRIP1, PPP1R15A, NFATC4, NMT1, CCK, BCL2L14, TMC8, ATF4, NGFR, KDM1A, PMAIP1, INCA1, PRDX2, CSNK2A1, YWHAE, ITM2C, PTTG1IP, TNFRSF10B, IL1A, NOS3, TPT1, TNFRSF10C, NANOS3, S100A9, HMOX1, RNF41, TXNDC12, CD38, BAG3, GSDME, EYA4, MARCHF7, PTPN1, EYA1, ITGAM, BIK, GRINA, PAWR, DYRK2, RTKN2, EIF2AK3, RPL11, ZNF205, NCK2, GDNF, STK25, IFNG, PARP2, P2RX7, CUL2, CUL4A, FADD, ERN1, FIGNL1, TLR4, DDX3X, TMEM109, MCL1, FAS, TRIM32, TFPT, BIRC6, NR4A2, MDM2, RACK1, PRKDC, MSH6, TMBIM6, BDNF, CASP8AP2, PLEKHF1, TRAF1, PIH1D1, MMP9, SELENOK, MAPK8IP1, CTH, DDIAS, NOG, CREB3, CASP9, IFI6, HINT1, TAF9B, RHOT2, IL1B, DAXX, KRT8, HIF1A, BCL10, TFDP1, PDIA3, NHERF1, FGFR1, DNAJA1, MOAP1, ASAH2, DPF2, SGPL1, NDUFS3, STYXL1, IKBKE, HTT, RB1CC1, SENP1, BCL2L1, TICAM1, RNF183, SLC35F6, EDA2R, MLLT11, CASP12, ITPR1, SRC, FGG, ARMC10, LCK, TRIM39, BCL2, RIPK1, TP53, TRADD, GSK3A, GFRAL, E2F2, BCL2L10, DBH, DAPK3, SFN, HIP1, RPL26, ACVR1B, FGB, TM2D1, RHOT1, GATA1, ITPRIP, SYVN1, HSPB1, CDKN2D, IFI27, MAEL, PPM1F, ZNF622, UBQLN1, SP100, TCF7L2, RBCK1, PERP, MNT, BOK, RRP8, SGPP1, ACKR3, RIPK3, S100A8, SMAD3, MAP3K5, COL2A1, RNF34, TIMP3, GHITM, TNFSF10, IGF1, CASP2, FBXW7, SIRT1, PPP3R1, ERO1A, SHISA5, ITGA6, TNFSF12, FYN, GSTP1, TNFAIP3, LY96, GGCT, FSTL1, SRPX, BCL2L2, WWOX, BLOC1S2, DNM1L, JUN, COA8, PARK7, CD44, ERBB3, BBC3, PHIP, NGF, PRELID1, PHLDA3, PELI3, CAV1, STRADB, PLAUR, MELK, PRKCD, TNFRSF12A, ATP2A3, TP53BP2, DDIT3, AIFM1, TOPORS, PRKN, UBE2K, RNF186, PRODH, RTL10, PPP1CA, IL19, CDKN1A, SELENOS, HIPK1, TP63, IL12A, TERT, TNF, SKIL, CASP3, CD28, MAP2K5, RB1, IL4, CASP10, FASLG, INHBB, FAIM2, SFPQ, INHBA, SCN2A, IFNB1, PDX1, ZNF385B, EP300, DAP3, SIVA1, HIP1R, ACAA2, DEDD, CTNNA1, DELE1, AEN, FIS1, CSNK2A2, THBS1, BMP5, CASP1, CHAC1, BCL2A1, TNFRSF10A, KITLG, SEPTIN4, SNAI1, CHCHD10, ACVR1, SFRP2, CYLD, FASTK, POU4F1, TMEM14A, PPP1R13B, STX4, DDX47, PRKRA, CLU, AR, UMOD, BAD, TMBIM1, XBP1, CTTN, PTPRC, JAK2, HTRA2, MPV17L, IL6R, ELL3, UACA, PEA15, TNFRSF1B, MLH1, YWHAG, BAG5, GCLM, MAZ, RFFL, ADORA1, USP28, MAPK8, BCAP31, CASP8, HSPA1A, PRKCA, PSME3, SERINC3, CX3CL1, ARHGEF2, DAPL1, ATF3, TRIAP1, E2F1, CTSC, LGALS12, SIAH2, PPP3CC, YWHAQ, BID, ICAM1, NKX3-1, CASP5, CUL5, NCK1, SOD2, MUC1, ABL1, NONO, POLB, DAPK2, BAX, ZNF385A, PIAS4, ARL6IP5, MADD, NOC2L, CREB3L1, MAGEA3, QARS1, AATF, SGMS1, PML, UBE4B, MUL1, USP47, GZMB, PDK2, VDAC2, PYCARD, ANXA6, LTBR, RPS7, TYROBP, PTPMT1, CD27, RPS27L, ATM, TMEM102, ATP2A1, PPIF, BAG6, CD3E, PF4, FZD9, ING2, TNFRSF25, CD5, RELA, TRAF7, BECN1, DEPTOR, PCGF2, BRCA2, NME5, HYAL2, ERP29, PARP1, FEM1B, KRT18, ZC3HC1, WDR35, FAIM, FBH1, SCRT2, STK3, STK4, GPX1, P2RX4, IVNS1ABP, IFI16, CUL3, SST, IL7, CDIP1, GNAI2, FAF1, PTEN, NOL3, NACC2, NOX1, ATP5IF1, GNAI3, HRAS, FGF10, SLC25A5, SNAI2, ZDHHC3, MSX1, PSEN1, MSH2, TICAM2, DCC, IFI27L2, DNAJC10, TGFB2, CSF2, CCAR2, MYBBP1A, PTH, HDAC1, TIMM50, PDCD5, STK11, TP73, TLR3, AGT, MIF, TRAP1, ERN2, DAB2IP, NUPR1, HYOU1, CD74, PDCD6, TNFRSF1A, SOD1, PDK1, PAK5, FGA, CD14, TPD52L1, IL33, BCL2L12, CASP4, CYP1B1, ZMYND11, MFF, MAPK9, CRADD, ING5, TRIB3, BNIP3L, MAPK8IP2, HSPA1B, DDIT4, HNRNPK, DIDO1, NFE2L2, LGALS3, CD24, EYA2, ARRB2, CRH, TAF9, RET, GABARAP, SSTR3, FXN, BCL2L11, ZSWIM2, HGF, RPS6KB1, CHEK2, HMGB2, CD70, CUL1, PDCD10, BDKRB2, G0S2, CIB1, INS, FAM162A, DIABLO, HIC1, SH3RF1, TRAF2, PLAGL2, IFI27L1, ERCC6, NLE1, AKT1, GPER1, BCLAF1, TGFBR1, PIK3R1, EYA3, BRSK2, GATA4, BTK, BMF, OPA1, GSKIP, CFLAR, CX3CR1, AVP, DDX5, HERPUD1, IL20RA, IL2, HRK, YWHAB, SIAH1, ITGAV, PTPN2, FHIT, POU4F2, SNW1, PTGIS, SERPINE1, CEBPB, YWHAZ, RPS3, EPHA2

Column: 12672_2025_3257_MOESM2_ESM.docx-0-Supplementary_Table_1_The_information_of_1249_genes_related_to_PCD_2
Genes (35): CASP6, SCAF11, IL18, CHMP6, CHMP2A, GPX4, CHMP4C, NLRP1, HMGB1, GSDMC, IL6, NLRP2, CYCS, NOD1, PRKACA, CHMP2B, CHMP4B, TIRAP, NOD2, CHMP4A, GSDMB, NLRC4, NLRP7, AIM2, PLCG1, NLRP6, ELANE, IRF1, CHMP7, PJVK, GSDMA, GSDMD, NLRP3, IRF2, CHMP3

Column: 12672_2025_3257_MOESM2_ESM.docx-0-Supplementary_Table_1_The_information_of_1249_genes_related_to_PCD_3
Genes (73): IREB2, FADS2, NCOA4, MT1G, PHKG2, DPP4, ZEB1, SLC3A2, AIFM2, RPL8, LPCAT3, AKR1C3, PCBP1, SQLE, AKR1C1, MAP1LC3B, PEBP1, ACSL3, SLC40A1, PGD, CISD1, SAT1, PROM2, NQO1, ATP5MC3, SLC39A8, VDAC3, SLC7A11, ACSL1, EMC2, FTL, ACSL4, CS, SLC39A14, PTGS2, STEAP3, MAP1LC3C, ALOX12, CBS, CRYAB, NFS1, GOT1, ACO1, FDFT1, ACACA, HSBP1, CP, CARS1, TFRC, SAT2, ACSF2, FTMT, TF, PRNP, HMGCR, ACSL5, ACSL6, SLC1A5, AKR1C2, GSS, PCBP2, ALOX5, GLS2, ALOX15, ABCC1, BACH1, MAP1LC3A, FANCD2, GCLC, FTH1, G6PD, SLC11A2, OTUB1

Column: 12672_2025_3257_MOESM2_ESM.docx-0-Supplementary_Table_1_The_information_of_1249_genes_related_to_PCD_4
Genes (285): TPCN1, POLDIP2, WASHC1, MAPT, MEFV, USP10, SIRT2, RETREG3, SESN1, VPS35, ATP6V0D2, TIGAR, SYNPO2, WDR41, MTMR9, ELAPOR1, LEP, PIK3R2, RPTOR, DCN, TLK2, SCFD1, MTDH, TRIM5, NPC1, TBC1D25, MT3, SPTLC1, TAB2, TMEM39A, HUWE1, PRKD1, TBK1, LACRT, LAMTOR5, SH3BP4, ABL2, PIP4K2C, NPRL2, GBA1, GFAP, UFM1, ATP6V1E1, UFL1, ORMDL3, WAC, MTOR, FYCO1, ACER2, OSBPL7, SLC38A9, OPTN, CTSA, FOXK1, EEF1A1, KAT8, SMG1, FOXO1, SEC22B, CAPN1, PSAP, NRBP2, VPS13C, MAPK3, ERCC4, ZMPSTE24, TRIML2, ADRA1A, RRAGA, HAX1, MTMR8, TAB3, LGALS8, RAB8A, ATG101, PRKAG1, TRIM68, USP33, FEZ2, ATP6V1G2, PRKAA2, GPR137B, CALCOCO2, ATG2B, CLN3, TSPO, WDR24, MET, ROCK1, PIK3CB, TP53INP2, PHF23, ATP6V0D1, LEPR, FBXL2, WDR6, IRGM, ATF6, DRAM1, TEX264, KAT5, EXOC8, MTCL1, TMEM39B, MLST8, ATP6V1B2, ATP6V1D, SREBF1, HDAC6, TMEM59, EIF2AK4, LZTS1, SVIP, FOXK2, CISD2, TSC1, LAMTOR2, VPS13D, RAB3GAP1, TSC2, SESN2, PLK3, LAMP1, PRKAG2, PRKAB2, CDC37, GPSM1, MTCL2, VPS26A, TRIM22, HTR2B, EEF1A2, NEDD4, ATP6V1C1, ATP6V0A2, ATP6V0C, TRIM27, CAPNS1, SQSTM1, KIF25, SCOC, TRIM38, PIP4K2B, TMEM150A, STING1, WDR81, AMBRA1, ATG13, TRIM6, PIK3C2A, MFN2, STAT3, SNRNP70, TP53INP1, USP36, DHRSX, HSPB8, HSPA8, SH3GLB1, SUPT5H, TOMM7, EPM2A, LRSAM1, TRIM65, CAMKK2, STUB1, ATP6V0E2, TMEM150C, VPS26B, SNX32, FBXO7, RNF5, RMC1, LAMP3, FZD5, DEPDC5, CPTP, FLCN, MTMR4, MAPK15, ATP6V1B1, ZC3H12A, IL10, TRIM13, SESN3, TRIM14, PRKAG3, RALB, MTCL3, MTM1, MAP3K7, GPR137, FEZ1, ZKSCAN3, ATG2A, SPTLC2, TREM2, CDK5, SNCA, VDAC1, PRKAA1, EIF4G1, WDFY3, UCHL1, GAPDH, PIM2, DDRGK1, ATP6V0E1, ULK1, TRIM8, SNX6, C9orf72, KDR, LARP1, RASIP1, RHEB, PHB2, CDK5R1, KLHL3, LAMTOR4, TPCN2, ATP13A2, TRIM21, IL10RA, ATP6V1C2, HERC1, UBQLN2, PTPN22, HSP90AA1, RAB39B, TRIML1, RIPK2, EIF4G2, RNF152, UBA5, LAMTOR1, PAFAH1B2, ATP6V0A1, PIP4K2A, EXOC7, EXOC4, SREBF2, KDM4A, ATP6V1E2, ATG14, USP30, EXOC1, LAMP2, TRIM34, ATP6V1A, RAB7A, DRAM2, PIK3C3, RRAGB, PRKAB1, SMCR8, STBD1, QSOX1, RRAGC, LAMTOR3, ATP6V1G1, ATP6V1H, TMEM150B, TBC1D14, USP13, DEPP1, CLEC16A, MFSD8, UBQLN4, GOLGA2, RRAGD, MTMR3, RAB3GAP2, RETREG1, ADRB2, PIK3CA, WIPI2, FOXO3, TFEB, SNX5, MID2, RUFY4, KLHL22, PLK2, UFC1

Column: 12672_2025_3257_MOESM2_ESM.docx-0-Supplementary_Table_1_The_information_of_1249_genes_related_to_PCD_5
Genes (43): IFNAR1, TICAM1, TRAF5, HSP90AA1, ZBP1, STAT2, CHMP1A, SMPD1, MLKL, EIF2AK2, RNF31, FASLG, GLUD1, FAS, TRPM7, CHMP5, BIRC2, SHARPIN, BIRC3, TYK2, XIAP, STAT5A, MAPK8, STAT6, IFNB1, CAPN2, GLUD2, PPID, IFNGR2, PLA2G4A, CAMK2B, CYBB, IRF9, SPATA2, STAT4, USP21, JAK3, VPS4A, STAT5B, JAK1, IFNAR2, IFNGR1, STAT1

Column: 12672_2025_3257_MOESM2_ESM.docx-0-Supplementary_Table_1_The_information_of_1249_genes_related_to_PCD_6
Genes (14): MTF1, SLC31A1, GLS, DLAT, LIPT1, PDHA1, CDKN2A, DLD, ATP7B, FDX1, GCSH, ATP7A, LIAS, PDHB

Column: 12672_2025_3257_MOESM2_ESM.docx-0-Supplementary_Table_1_The_information_of_1249_genes_related_to_PCD_7
Genes (4): RNF146, ADPRS, HSPA1A, OGG1

Column: 12672_2025_3257_MOESM2_ESM.docx-0-Supplementary_Table_1_The_information_of_1249_genes_related_to_PCD_8
Genes (9): MYH14, RHOA, ATG7, CYBB, ATG5, RUBCN, CDC42, UVRAG, CDH1

Column: 12672_2025_3257_MOESM2_ESM.docx-0-Supplementary_Table_1_The_information_of_1249_genes_related_to_PCD_9
Genes (6): PADI4, MIA, MMP1, CAMP, MPO, SLC8A1

Column: 12672_2025_3257_MOESM2_ESM.docx-0-Supplementary_Table_1_The_information_of_1249_genes_related_to_PCD_10
Genes (175): MILR1, CLTB, DNASE2B, CPLX2, CTSW, LGALS9, CLNK, M6PR, HPS6, KXD1, PPT1, DNASE2, SYK, GNPTAB, LYN, IL4R, NAGA, CTSH, CTSB, ZFYVE16, GGA3, AP3M1, AP1S2, LGMN, STXBP1, SCARB2, LAPTM4B, BORCS5, NAGLU, ATP6V0A4, PPT2, ACP2, PTGDS, IDS, RUBCNL, GNPTG, NAPSA, CD164, AP1S3, GALNS, S100A13, LAT, VPS4A, IL13, RAC2, AP4B1, CD68, NDEL1, TMEM106B, MRGPRX2, AP3M2, ARSB, AP4E1, GM2A, FERRY3, AP3B2, RAB34, AP1G1, ARF1, MAP6, GAB2, KIF1B, CD84, HGSNAT, ARL8B, ASAH1, UNC13D, ACP5, TSLIG3A, FER, SYTL4, CTSL, CTSZ, PLEKHM1, CLN5, CTSG, ADGRE2, TPP1, GLA, CTSE, MAN2B1, IDUA, MANBA, FOXF1, IL13RA2, SLC17A5, HEXA, VAMP8, AGA, CTNS, LAPTM4A, AP1S1, ABCA2, AP4S1, HEXB, NR4A3, ATP6AP1, PLA2G3, SPHK2, ENTPD4, CLTC, AP1M1, PIK3CD, CLTCL1, AP3S2, SPAG9, TCIRG1, CTSO, GUSB, MYH9, PSAPL1, SORL1, IGF2R, AP3B1, SUMF1, AP1M2, GAA, SNX4, HGS, AP3D1, SLC11A1, KIT, AP1B1, CD63, STXBP2, SGSH, BLK, NAGPA, PIK3CG, VAMP7, PIP4P1, FGR, CD300A, VPS33B, ATP10B, CBL, ARSA, PLEKHM2, CTSV, NPC2, CTSK, BLOC1S1, FES, FUCA1, CLTA, SNAP23, MCOLN1, PLA2G15, SNX16, GCC2, AP4M1, GGA2, ABCB9, GATA2, ARSG, LIPA, GGA1, LAT2, AP3S1, SNAPIN, HYAL1, CTSS, RAB3A, GNS, GLB1, CTSF, DEF8, PTGDR, VPS33A, NEU1, GALC, BORCS6, CTSD, LAPTM5, CHGA

Column: 12672_2025_3257_MOESM2_ESM.docx-0-Supplementary_Table_1_The_information_of_1249_genes_related_to_PCD_11
Genes (5): CHUK, IKBKG, CA9, NFKB1, IKBKB
